Gene lists read by software from the paper's tables and supplementary files (Rummagene). Names were converted to human gene symbols, whatever the organism studied; row order is not kept.

Genes (7): C2, C7, C3, C6, C4A, C5, C9
Column: RA-014-D4RA03618B.nxml--Adsorption_site

Paper: PMC11187806
